Paper: PMC10533558 (part 2 of 2)
Source: Rummagene, which extracts columns of genes from supplementary tables. Genes are given as human symbols even where the study used another organism, and not in the table's order.

Column: 41467_2023_41722_MOESM8_ESM.xlsx-HomologueMouseHumanGenes-TNK2
Caption: mPC1 loadings of homologous genes common to both datasets (n = 212; Supplementary Data **5**)  Supplementary Data 5
Genes (209): ABI2 ACOT7 ACTL7A ADAM29 ADAMTS18 ADAP1 ADCY1 ADCY2 ADCY8 ADCYAP1R1 ADD2 ADIG ADORA1 ADRA1B ADRA1D AGAP2 AGAP3 AGBL1 AKAP14 AMZ1 ANKRD13B APC2 ATP8A1 ATP9A BASP1 BEST3 BMPER BTBD16 C10orf90 C1orf216 C1orf87 C3orf22 C3orf49 C8orf34 CABP7 CACNG2 CACNG3 CAP2 CBLN4 CCDC27 CCDC85B CDH13 CDH18 CDH2 CDH9 CGB2 CGREF1 CHGA CHGB CHI3L1 CHL1 CHN1 CHRM1 CHRM4 CHRNB3 CIDEA CIMIP5 CIMIP6 CKB CLU CMTM5 CNGB1 CNMD CNP COL11A1 COL11A2 COL9A3 CPLX2 CPNE4 CPNE9 CRH CRHR1 CRYAB CRYGA CSAG1 CSMD2 CSPG5 CYP17A1 CYP46A1 DAB1 DCT DGKB DIO2 DLL3 DLX2 DMRT1 DMRT2 DPYSL2 DRD1 DSCAM DUSP8 EDIL3 EEF1A2 EFHB EFNB3 ENPP6 EXD1 FAM187B FAM78B FAM81A FGFBP3 FMNL2 FRMPD2 FUT9 GALNT13 GALNTL5 GJB6 GLB1L3 GPR139 GPR45 GPR75 GPRIN1 HCN4 HORMAD2 HRH3 HSF2BP IGSF11 KCNH8 KHDRBS3 KLF1 KNCN KRT222 LINGO2 LIX1 LMTK3 LONRF2 LRRC38 LRRN2 LYPD1 LZTS1 MAGEC3 MED12L MINAR2 MLLT11 MORN4 NCAN NKAIN2 NPM2 NR0B1 NUDT10 NXPH2 NXPH3 ODAD3 OLIG2 OTOS PADI2 PAQR4 PNLDC1 PNMA2 PNMA5 PNPLA5 POU6F2 PRICKLE2 PRRT2 PRUNE2 PTPRT PTTG2 RAPGEF4 RASL10A RCAN2 RFPL3 RFTN2 RNF157 ROPN1B RTN3 RTP1 RXFP2 SCAMP5 SDS SGK2 SLAIN1 SLC22A7 SLC26A8 SLC26A9 SLC32A1 SLC5A11 SLC9A6 SLITRK1 SLITRK4 SMYD1 SNX31 SORCS1 SOX21 SP7 SPATA31G1 SRARP SYT2 TBR1 TDRD9 TMEM170B TMEM174 TMEM74 TSGA13 TSPAN19 TSPAN5 TTC9B TTLL8 UPP2 USH1C VAX1 VSTM2L WASF3 WDR17 WDR49 WIF1 XKR4 ZCCHC12 ZNF676 ZNRF4

Column: 41467_2023_41722_MOESM8_ESM.xlsx-HomologueHumanPhillipsGenes-CDH2
Caption: mPC1 loadings of homologous genes common to both datasets (n = 212; Supplementary Data **5**)  Supplementary Data 5
Genes (225): ABHD12B ACVR1C ADAM11 ADAM23 ADARB2 ADCY1 ADORA1 ALDOC ANKS1B ASPNAT ATP1A3 ATP2B2 ATRNL1 B3GALT2 BEX2 C1QL2 CACNA1E CADM2 CADPS CALB1 CALB2 CAMK1D CAMK2A CAMK2N1 CAMK4 CBLN1 CBLN2 CBLN4 CDH12 CDH8 CDKL5 CEND1 CHL1 CHRM1 CHRNA4 CNTN1 CORO2B CPE CPLX1 CTXN1 DDAH1 DIO2 DIRAS2 DLG2 DNM3 DSEL EDIL3 ELMO1 ELMOD1 EPHA4 EPHA5 ETV1 FXYD6 GABBR2 GABRA1 GABRA2 GABRA3 GABRA4 GABRB2 GABRB3 GABRG1 GABRG3 GALR1 GAP43 GDA GLRA3 GNAL GPM6A GPR139 GPR149 GPR158 GPR26 GPRASP1 GRIA3 GRIK2 GRIN2A GRIN3A GRM1 GRM5 GRM8 HCN1 HPCA HPCAL4 HS3ST4 HS6ST2 HSPA12A HTR1B HTR2C IDS IL1RAPL1 ILDR2 INA IQCJ IQSEC3 KCNA1 KCNA2 KCNB1 KCNC1 KCNC2 KCNC3 KCND3 KCNG3 KCNH7 KCNIP3 KCNJ3 KCNQ2 KCNQ3 KIRREL3 KNDC1 LPL LRRC4C LRRC7 LRRN2 LRRTM2 LRRTM3 LRRTM4 LSAMP LUZP2 LYNX1 LYPD6 MAP1A MAP1B MEF2C MEGF11 NAP1L5 NCAM1 NCAM2 NDRG2 NDRG4 NECAB1 NEFH NEFM NEGR1 NFASC NLGN1 NPTXR NPY2R NRN1 NRXN1 NRXN3 NSF NTRK2 NTRK3 NXPH1 OLFM1 OPCML OPRK1 OPRM1 PCDH10 PCDH11X PCDH17 PCDH7 PCDH9 PCP4 PCP4L1 PDE4B PDP1 PEX5L PLCB1 PLCXD3 PLXNA4 PNMA8A PPP3CA PRKCG PTN PTPRD PTPRZ1 PVALB RASGRF2 RASGRP1 RGS4 RGS6 RGS7BP RGS8 ROBO2 RORB RTN1 RYR3 SCG2 SCN1A SCN2A SCN3B SCN8A SEMA5B SERPINI1 SLC17A7 SLC17A8 SLC1A1 SLC1A2 SLC24A2 SLC30A3 SLC4A4 SNAP25 SNCA SORCS1 SPARCL1 SPHKAP SPOCK1 SPOCK3 SPTBN4 STAC2 STMN1 STMN3 STXBP5L SUSD5 SV2B SYT1 SYT10 SYT4 SYT5 TACR3 TIAM1 TMEFF2 TNNT1 TNR TPPP TRHR TRIM9 TUBB2A UCHL1 UNC13C VSNL1 ZCCHC12 ZFHX4 ZIC1

Column: 41467_2023_41722_MOESM15_ESM.xlsx-PC2_DorsalDiseaseGenes-Mental_Disorders
Caption: opioid receptors (OPRM1), and glutamate metabotropic receptors (GRM7) being implicated across disorders (Supplementary Data **12**)  Supplementary Data 12
Genes (22): ANKS1B BCHE CACNB2 CAMK2A CDKL5 CRH DLGAP3 DPP10 GABRA4 GABRA5 GRM7 HRH3 KIAA0319 LRP8 LRRTM1 NRG3 NTNG1 OPRM1 RTN4R SLC1A6 TMEM132E XKR4

Column: 41467_2023_41722_MOESM15_ESM.xlsx-PC2_DorsalDiseaseGenes-Schizophrenia
Caption: opioid receptors (OPRM1), and glutamate metabotropic receptors (GRM7) being implicated across disorders (Supplementary Data **12**)  Supplementary Data 12
Genes (17): ANKS1B CACNB2 CAMK2A CNIH2 DLGAP3 GABRA4 GABRA5 GRM7 HRH3 LRRTM1 NRG3 NTNG1 PLCB1 RTN4R SLC1A6 STX1A XKR4

Column: 41467_2023_41722_MOESM15_ESM.xlsx-PC2_DorsalDiseaseGenes-Anxiety_Disorders
Caption: opioid receptors (OPRM1), and glutamate metabotropic receptors (GRM7) being implicated across disorders (Supplementary Data **12**)  Supplementary Data 12
Genes (8): CNTN5 CRH DLGAP3 GABRA5 GRM7 NRG3 RAPGEF4 TMEM132E

Column: 41467_2023_41722_MOESM15_ESM.xlsx-PC2_DorsalDiseaseGenes-Schizophrenia_1
Caption: opioid receptors (OPRM1), and glutamate metabotropic receptors (GRM7) being implicated across disorders (Supplementary Data **12**)  Supplementary Data 12
Genes (18): CACNB2 CALB1 CAMK2B CRH GABRA4 GABRA5 GRM7 LRP8 LRRTM1 NRG3 NTNG1 OPRM1 PLCB1 PSD3 RTN4R SLC1A6 STX1A ZIC2

Column: 41467_2023_41722_MOESM15_ESM.xlsx-PC2_DorsalDiseaseGenes-Cocaine-Related_Disorders
Caption: opioid receptors (OPRM1), and glutamate metabotropic receptors (GRM7) being implicated across disorders (Supplementary Data **12**)  Supplementary Data 12
Genes (6): BCHE CAMK2A CAMK2B CRH LRRC7 OPRM1

Column: 41467_2023_41722_MOESM15_ESM.xlsx-PC2_DorsalDiseaseGenes-Panic_Disorder
Caption: opioid receptors (OPRM1), and glutamate metabotropic receptors (GRM7) being implicated across disorders (Supplementary Data **12**)  Supplementary Data 12
Genes (6): CNTN5 CRH GABRA5 GRM7 SLC1A6 TMEM132E

Column: 41467_2023_41722_MOESM15_ESM.xlsx-PC2_DorsalDiseaseGenes-schizoaffective_disorder
Caption: opioid receptors (OPRM1), and glutamate metabotropic receptors (GRM7) being implicated across disorders (Supplementary Data **12**)  Supplementary Data 12
Genes (7): CRH GABRA4 GABRA5 GRM7 LRRTM1 OPRM1 RTN4R

Column: 41467_2023_41722_MOESM14_ESM.xlsx-PC1_MedialDiseaseGenes-Eating_Disorders
Caption: hyperphagia, and anorexia, and psychosis-related disorders (psychotic disorders, schizoaffective disorder, and schizophrenia; Supplementary Data **11**)  Supplementary Data 11
Genes (11): CNR1 GABRG1 GABRG3 HTR1D HTR2C NPY2R NPY5R OXT SLC1A3 TRH VIP

Column: 41467_2023_41722_MOESM14_ESM.xlsx-PC1_MedialDiseaseGenes-Alcoholism
Caption: hyperphagia, and anorexia, and psychosis-related disorders (psychotic disorders, schizoaffective disorder, and schizophrenia; Supplementary Data **11**)  Supplementary Data 11
Genes (10): CNR1 GABRB1 GABRG1 GABRG3 GLRA2 HTR2C NDST4 NPY2R NPY5R OXT

Column: 41467_2023_41722_MOESM14_ESM.xlsx-PC1_MedialDiseaseGenes-Alcoholic_Intoxication_Chronic
Caption: hyperphagia, and anorexia, and psychosis-related disorders (psychotic disorders, schizoaffective disorder, and schizophrenia; Supplementary Data **11**)  Supplementary Data 11
Genes (11): ALK CNR1 GABRB1 GABRG1 GABRG3 HTR2C NPY2R NPY5R OXT STON2 TRH

Column: 41467_2023_41722_MOESM14_ESM.xlsx-PC1_MedialDiseaseGenes-Alcohol-Related_Disorders
Caption: hyperphagia, and anorexia, and psychosis-related disorders (psychotic disorders, schizoaffective disorder, and schizophrenia; Supplementary Data **11**)  Supplementary Data 11
Genes (8): CNR1 GABRB1 GABRG1 GABRG3 HTR2C NDST4 OXT VIP

Column: 41467_2023_41722_MOESM14_ESM.xlsx-PC1_MedialDiseaseGenes-schizoaffective_disorder
Caption: hyperphagia, and anorexia, and psychosis-related disorders (psychotic disorders, schizoaffective disorder, and schizophrenia; Supplementary Data **11**)  Supplementary Data 11
Genes (8): CNR1 FZD3 GABRB1 GABRG1 GABRG3 GLRA2 HTR2C SLC1A3

Column: 41467_2023_41722_MOESM14_ESM.xlsx-PC1_MedialDiseaseGenes-Anxiety_Disorders
Caption: hyperphagia, and anorexia, and psychosis-related disorders (psychotic disorders, schizoaffective disorder, and schizophrenia; Supplementary Data **11**)  Supplementary Data 11
Genes (8): CNR1 GABRG1 GABRG3 HTR1D HTR2C NPY5R OXT TRH

Column: 41467_2023_41722_MOESM14_ESM.xlsx-PC1_MedialDiseaseGenes-Substance-Related_Disorders
Caption: hyperphagia, and anorexia, and psychosis-related disorders (psychotic disorders, schizoaffective disorder, and schizophrenia; Supplementary Data **11**)  Supplementary Data 11
Genes (9): CNR1 GABRB1 GABRG1 GABRG3 GLRA2 HTR2C NDST4 NPY2R OXT

Column: 41467_2023_41722_MOESM14_ESM.xlsx-PC1_MedialDiseaseGenes-Psychotic_Disorders
Caption: hyperphagia, and anorexia, and psychosis-related disorders (psychotic disorders, schizoaffective disorder, and schizophrenia; Supplementary Data **11**)  Supplementary Data 11
Genes (7): CNR1 FZD3 GABRG1 GABRG3 GLRA2 HTR2C SLC1A3

Column: 41467_2023_41722_MOESM14_ESM.xlsx-PC1_MedialDiseaseGenes-Hyperphagia
Caption: hyperphagia, and anorexia, and psychosis-related disorders (psychotic disorders, schizoaffective disorder, and schizophrenia; Supplementary Data **11**)  Supplementary Data 11
Genes (5): BRS3 GABRG1 HTR2C NPY2R OXT

Column: 41467_2023_41722_MOESM14_ESM.xlsx-PC1_MedialDiseaseGenes-Schizophrenia
Caption: hyperphagia, and anorexia, and psychosis-related disorders (psychotic disorders, schizoaffective disorder, and schizophrenia; Supplementary Data **11**)  Supplementary Data 11
Genes (15): ALK AQP4 CNR1 DLX1 FZD3 GABRB1 GLRA2 HTR1D HTR2C OXT PANX2 PCDH8 SLC1A3 STON2 VIP

Column: 41467_2023_41722_MOESM14_ESM.xlsx-PC1_MedialDiseaseGenes-Anorexia
Caption: hyperphagia, and anorexia, and psychosis-related disorders (psychotic disorders, schizoaffective disorder, and schizophrenia; Supplementary Data **11**)  Supplementary Data 11
Genes (5): CNR1 HTR1D HTR2C NPY2R OXT

Column: 41467_2023_41722_MOESM14_ESM.xlsx-PC1_LateralDiseaseGenes-Epilepsy
Caption: hyperphagia, and anorexia, and psychosis-related disorders (psychotic disorders, schizoaffective disorder, and schizophrenia; Supplementary Data **11**)  Supplementary Data 11
Genes (13): ADAM23 ADORA1 ATP1A3 CACNG2 CHRNA2 GABRB2 GRM1 KCNA1 KCNA2 KCNC1 PVALB SCN1B SCN8A

Column: 41467_2023_41722_MOESM14_ESM.xlsx-PC1_LateralDiseaseGenes-Mental_Disorders
Caption: hyperphagia, and anorexia, and psychosis-related disorders (psychotic disorders, schizoaffective disorder, and schizophrenia; Supplementary Data **11**)  Supplementary Data 11
Genes (16): ATP1A3 CHRNA2 CPLX1 CUX2 GABBR2 GABRB2 GRID1 GRM4 IL1RAPL1 KCNC1 NEFM OLIG2 PVALB SCN8A SNCB ZNF365

Column: 41467_2023_41722_MOESM14_ESM.xlsx-PC1_LateralDiseaseGenes-Bipolar_Disorder
Caption: hyperphagia, and anorexia, and psychosis-related disorders (psychotic disorders, schizoaffective disorder, and schizophrenia; Supplementary Data **11**)  Supplementary Data 11
Genes (14): ATP1A3 CHRNA2 CPLX1 CUX2 GABRB2 GNAL GRID1 GRM4 NEFM PVALB RASGRF1 SCN8A TRPC3 TUBA8

Column: 41467_2023_41722_MOESM14_ESM.xlsx-PC1_LateralDiseaseGenes-Tremor
Caption: hyperphagia, and anorexia, and psychosis-related disorders (psychotic disorders, schizoaffective disorder, and schizophrenia; Supplementary Data **11**)  Supplementary Data 11
Genes (7): CNTN2 GRM1 KCNA1 KCNA2 KCNC1 SCN1B SCN8A

Column: 41467_2023_41722_MOESM14_ESM.xlsx-PC1_LateralDiseaseGenes-Schizophrenia
Caption: hyperphagia, and anorexia, and psychosis-related disorders (psychotic disorders, schizoaffective disorder, and schizophrenia; Supplementary Data **11**)  Supplementary Data 11
Genes (12): CACNG2 CPLX1 GABRB2 GRID1 GRM1 GRM4 HS6ST3 IL1RAPL1 NEFM OLIG2 PVALB ZNF365

Column: 41467_2023_41722_MOESM14_ESM.xlsx-PC1_LateralDiseaseGenes-Epilepsy_Generalized
Caption: hyperphagia, and anorexia, and psychosis-related disorders (psychotic disorders, schizoaffective disorder, and schizophrenia; Supplementary Data **11**)  Supplementary Data 11
Genes (6): GRM4 KCNA1 KCNA2 KCNC1 SCN1B SCN8A

Column: 41467_2023_41722_MOESM14_ESM.xlsx-PC1_LateralDiseaseGenes-Neurologic_Manifestations
Caption: hyperphagia, and anorexia, and psychosis-related disorders (psychotic disorders, schizoaffective disorder, and schizophrenia; Supplementary Data **11**)  Supplementary Data 11
Genes (12): ADCY1 ATP1A3 ATP2B2 GNAL GRM1 IL1RAPL1 KCNA1 KCNA2 KCNC1 NIPA1 SCN1B SCN8A

Column: 41467_2023_41722_MOESM14_ESM.xlsx-PC1_LateralDiseaseGenes-Epilepsies_Myoclonic
Caption: hyperphagia, and anorexia, and psychosis-related disorders (psychotic disorders, schizoaffective disorder, and schizophrenia; Supplementary Data **11**)  Supplementary Data 11
Genes (5): GRM4 KCNA2 KCNC1 SCN1B SCN8A

Column: 41467_2023_41722_MOESM14_ESM.xlsx-PC1_LateralDiseaseGenes-Dyskinesias
Caption: hyperphagia, and anorexia, and psychosis-related disorders (psychotic disorders, schizoaffective disorder, and schizophrenia; Supplementary Data **11**)  Supplementary Data 11
Genes (7): ATP1A3 ATP2B3 GNAL GRM1 KCNA1 KCNA2 KCNC1

Column: 41467_2023_41722_MOESM18_ESM.xlsx-Fig2c-Gene; 41467_2023_41722_MOESM18_ESM.xlsx-FigS13-Gene
Caption: \usepackage{amsfonts} \usepackage{amssymb} \usepackage{amsbsy} \usepackage{mathrsfs} \usepackage{upgreek} \setlength{\oddsidemargin}{-69pt} \begin{document}$$=[-0.81,-0.17]$$\end{document}=[−0.81,−0.17], two-tailed. Source data are provided as a **Source Data**  Source data
Genes (210): ABI2 ACOT7 ACTL7A ADAM29 ADAMTS18 ADAP1 ADCY1 ADCY2 ADCY8 ADCYAP1R1 ADD2 ADIG ADORA1 ADRA1B ADRA1D AGAP2 AGAP3 AGBL1 AKAP14 AMZ1 ANKRD13B APC2 ATP8A1 ATP9A BASP1 BEST3 BMPER BTBD16 C10orf90 C1orf216 C1orf87 C3orf22 C3orf49 C8orf34 CABP7 CACNG2 CACNG3 CAP2 CBLN4 CCDC27 CCDC85B CDH13 CDH18 CDH2 CDH9 CGB2 CGREF1 CHGA CHGB CHI3L1 CHL1 CHN1 CHRM1 CHRM4 CHRNB3 CIDEA CIMIP5 CIMIP6 CKB CLU CMTM5 CNGB1 CNMD CNP COL11A1 COL11A2 COL9A3 CPLX2 CPNE4 CPNE9 CRH CRHR1 CRYAB CRYGA CSAG1 CSMD2 CSPG5 CYP17A1 CYP46A1 DAB1 DCT DGKB DIO2 DLL3 DLX2 DMRT1 DMRT2 DPYSL2 DRD1 DSCAM DUSP8 EDIL3 EEF1A2 EFHB EFNB3 ENPP6 EXD1 FAM187B FAM78B FAM81A FGFBP3 FMNL2 FRMPD2 FUT9 GALNT13 GALNTL5 GJB6 GLB1L3 GPR139 GPR45 GPR75 GPRIN1 HCN4 HORMAD2 HRH3 HSF2BP IGSF11 KCNH8 KHDRBS3 KLF1 KNCN KRT222 LINGO2 LIX1 LMTK3 LONRF2 LRRC38 LRRN2 LYPD1 LZTS1 MAGEC3 MED12L MINAR2 MLLT11 MORN4 NCAN NKAIN2 NPM2 NR0B1 NUDT10 NXPH2 NXPH3 ODAD3 OLIG2 OTOS PADI2 PAQR4 PNLDC1 PNMA2 PNMA5 PNPLA5 POU6F2 PRICKLE2 PRRT2 PRUNE2 PTPRT PTTG2 RAPGEF4 RASL10A RCAN2 RFPL3 RFTN2 RNF157 ROPN1B RTN3 RTP1 RXFP2 SCAMP5 SDS SGK2 SLAIN1 SLC22A7 SLC26A8 SLC26A9 SLC32A1 SLC5A11 SLC9A6 SLITRK1 SLITRK4 SMYD1 SNX31 SORCS1 SOX21 SP7 SPATA31G1 SRARP SYT2 TBR1 TDRD9 TMEM170B TMEM174 TMEM74 TNK2 TSGA13 TSPAN19 TSPAN5 TTC9B TTLL8 UPP2 USH1C VAX1 VSTM2L WASF3 WDR17 WDR49 WIF1 XKR4 ZCCHC12 ZNF676 ZNRF4

Column: 41467_2023_41722_MOESM18_ESM.xlsx-FigS12a-Gene
Genes (226): ABHD12B ACVR1C ADAM11 ADAM23 ADARB2 ADCY1 ADORA1 ALDOC ANKS1B ASPNAT ATP1A3 ATP2B2 ATRNL1 B3GALT2 BEX2 C1QL2 CACNA1E CADM2 CADPS CALB1 CALB2 CAMK1D CAMK2A CAMK2N1 CAMK4 CBLN1 CBLN2 CBLN4 CDH12 CDH2 CDH8 CDKL5 CEND1 CHL1 CHRM1 CHRNA4 CNTN1 CORO2B CPE CPLX1 CTXN1 DDAH1 DIO2 DIRAS2 DLG2 DNM3 DSEL EDIL3 ELMO1 ELMOD1 EPHA4 EPHA5 ETV1 FXYD6 GABBR2 GABRA1 GABRA2 GABRA3 GABRA4 GABRB2 GABRB3 GABRG1 GABRG3 GALR1 GAP43 GDA GLRA3 GNAL GPM6A GPR139 GPR149 GPR158 GPR26 GPRASP1 GRIA3 GRIK2 GRIN2A GRIN3A GRM1 GRM5 GRM8 HCN1 HPCA HPCAL4 HS3ST4 HS6ST2 HSPA12A HTR1B HTR2C IDS IL1RAPL1 ILDR2 INA IQCJ IQSEC3 KCNA1 KCNA2 KCNB1 KCNC1 KCNC2 KCNC3 KCND3 KCNG3 KCNH7 KCNIP3 KCNJ3 KCNQ2 KCNQ3 KIRREL3 KNDC1 LPL LRRC4C LRRC7 LRRN2 LRRTM2 LRRTM3 LRRTM4 LSAMP LUZP2 LYNX1 LYPD6 MAP1A MAP1B MEF2C MEGF11 NAP1L5 NCAM1 NCAM2 NDRG2 NDRG4 NECAB1 NEFH NEFM NEGR1 NFASC NLGN1 NPTXR NPY2R NRN1 NRXN1 NRXN3 NSF NTRK2 NTRK3 NXPH1 OLFM1 OPCML OPRK1 OPRM1 PCDH10 PCDH11X PCDH17 PCDH7 PCDH9 PCP4 PCP4L1 PDE4B PDP1 PEX5L PLCB1 PLCXD3 PLXNA4 PNMA8A PPP3CA PRKCG PTN PTPRD PTPRZ1 PVALB RASGRF2 RASGRP1 RGS4 RGS6 RGS7BP RGS8 ROBO2 RORB RTN1 RYR3 SCG2 SCN1A SCN2A SCN3B SCN8A SEMA5B SERPINI1 SLC17A7 SLC17A8 SLC1A1 SLC1A2 SLC24A2 SLC30A3 SLC4A4 SNAP25 SNCA SORCS1 SPARCL1 SPHKAP SPOCK1 SPOCK3 SPTBN4 STAC2 STMN1 STMN3 STXBP5L SUSD5 SV2B SYT1 SYT10 SYT4 SYT5 TACR3 TIAM1 TMEFF2 TNNT1 TNR TPPP TRHR TRIM9 TUBB2A UCHL1 UNC13C VSNL1 ZCCHC12 ZFHX4 ZIC1
